Paper: PMC13711153
Source: Rummagene, which extracts columns of genes from supplementary tables. Genes are given as human symbols even where the study used another organism, and not in the table's order.

Column: Supplementary_Data2.xlsx-Sheet1-Table_SI_Reverse_transcription-quantitative_PCR_primers_for_gene_expression_and_alternative_splicing_qualification
Genes (12): ADAM15, ATXN2L, CCN2, CD151, CD55, CDC25B, DOK1, FLNA, FZD5, GAPDH, KRT80, TGM2
